Paper: PMC3703255
Source: Rummagene, which extracts columns of genes from supplementary tables. Genes are given as human symbols even where the study used another organism, and not in the table's order.

Column: 1752-0509-7-50-S1.xls-Gene_Identifiers-Unnamed_1; 1752-0509-7-50-S1.xls-Gene_Identifiers-Unnamed_2
Caption: of conflict between metabolic pathway databases [4]. The C2Card centered at the EC number **1**  Additional file 1Example of a C2Card. A C2Card centered at an EC number may reveal possible alternative substrates, which is one of the sources of conflict between metabolic pathway databases (Stobbe et al., BMC Syst. Biol., 5:165, 2011). The C2Card centered at the EC number 1.1.1.35 (3-hydroxyacyl-CoA dehydrogenase) provides an example of this scenario. The C2Card was exported to an Excel file via the web application. This file contains, besides the core table of the C2Card, also the overview of the reaction comparison, and information on the metabolites, gene(s), and EC number(s) in the C2Card. The number of unique reactions, not taking into account compartmentalization, linked to the EC number 1.1.1.35 varies from 2 in HumanCyc and Recon 1 to 62 in EHMN, as shown in the first worksheet  Click here for file
Genes (22): ECHS1, HSD17B10, HSD17B4, ACOT8, ACOX2, HIBADH, ACAA2, BAAT, ACOT7, AMACR, EHHADH, ACOT4, ACOT1, TYR, ACOX1, ACOX3, HADHA, ACAA1, ACOT6, HADHB, ACOT2, HADH

Column: 1752-0509-7-50-S1.xls-Gene_Identifiers-Unnamed_4
Genes (21): HSD17B4, ACOX1, ACAA1, ACOT1, HADH, BAAT, ACOT6, HADHA, ACOT8, EHHADH, ACOT4, ECHS1, ACOT2, HIBADH, ACAA2, ACOT7, HADHB, TYR, ACOX3, HSD17B10, ACOX2
